Paper: PMC8814462
Gene lists read by software from the paper's tables and supplementary files (Rummagene). Names were converted to human gene symbols, whatever the organism studied; row order is not kept.

Column: fphar-12-762998.nxml--Gene_name
Caption: components and 93 overlapping targets was established and is shown in Figure 2A and **Table 3**  The 93 hub targets between 36 active components of WBT formula and pulmonary fibrosisPDE4APDE5APLATPLGPMS2PPARGPRSS1PTGS2PTPN11RAF1RARBRENRnase3S100A9SCN5ASELESELPSERPINA1SLC6A4SPARCSRCSTAT1STAT3TEKTGFB2TGFBR1TGFBR2TNFTNFSF11TRPV4VEGFA
Genes (31): ABCB1 ACE ADRB2 AKT1 ALB ANXA5 APEX1 ASL BMP2 BMP7 BPI BRAF CALR CASP3 CAT CCL5 CDC42 CHIT1 CHRM3 CTSG EGFR ELANE F2 FGF2 FGFR1 FGFR2 FHIT GBA1 GSTM1 GSTP1 HDAC2

Column: fphar-12-762998.nxml--Gene_name_1
Genes (31): HMOX1 HRAS IFNG IGF1 IGF1R IL2 JAK2 KDR KIT KRAS KRT7 LGALS3 LTF MAP2K1 MAPK1 MAPK14 MAPK8 MET MIF MMP1 MMP12 MMP2 MMP3 MMP7 MMP8 MMP9 MPO MT-CYB NOS2 NOS3 NR1H4

Column: fphar-12-762998.nxml--Gene_name_2
Genes (30): PDE4A PDE5A PLAT PLG PMS2 PPARG PRSS1 PTGS2 PTPN11 RAF1 RARB REN S100A9 SCN5A SELE SELP SERPINA1 SLC6A4 SPARC SRC STAT1 STAT3 TEK TGFB2 TGFBR1 TGFBR2 TNF TNFSF11 TRPV4 VEGFA

Column: DataSheet1.xlsx-Sheet1-Targets_Name
Caption: Click here for additional data file
Genes (682): ABCB1 ABCC8 ABL1 ABO ACADM ACAT1 ACE ACE2 ACHE ACP3 ACSL1 ACSS2 ACTR2 ACTR3 ADAM17 ADAM33 ADAMTS4 ADCY1 ADCY2 ADH1B ADH1C ADH5 ADK ADORA1 ADORA2A ADORA2B ADORA3 ADRA1A ADRA1B ADRA1D ADRA2A ADRA2B ADRA2C ADRB1 ADRB2 ADRB3 ADSS1 AGXT AHCY AK1 AKR1A1 AKR1B1 AKR1B10 AKR1C1 AKR1C2 AKR1C3 AKT1 AKT2 ALAD ALB ALDH2 ALDOA AMD1 AMY1A AMY2A ANG ANXA5 APAF1 APCS APEX1 APH1A APH1B APOA2 APRT AR ARF1 ARF4 ARF6 ARG1 ARG2 ARHGAP1 ARL5A ARL5B ARPC1B ARPC2 ARPC3 ARPC4 ARSA ASL ATIC ATOX1 ATP1A1 AURKA AZGP1 B3GAT1 B4GALT1 BACE1 BAG1 BCAT2 BCHE BCL2L1 BHMT BIRC7 BLVRB BMP2 BMP7 BPI BRAF BST1 BTK C1R C1S C8G CA1 CA12 CA2 CA4 CA9 CALM1 CALM2 CALM3 CALR CALY CAMK2A CANT1 CASP1 CASP3 CASP7 CAT CBR1 CBS CCL5 CCNA2 CCNT1 CD1A CD209 CDA CDC42 CDH5 CDK1 CDK2 CDK5 CDK5R1 CDK6 CDK7 CES1 CFB CFD CHEK1 CHIT1 CHRM1 CHRM2 CHRM3 CHRM4 CHRM5 CHRNA10 CHRNA2 CHRNA3 CHRNA4 CHRNA7 CLC CLEC4M CLIC1 CLK1 CLPP CLPS CMA1 CMPK1 CNR1 CPB1 CRABP2 CRAT CREB1 CRYZ CSK CSNK1G1 CSNK1G2 CSNK2A1 CTNNA1 CTSB CTSD CTSF CTSG CTSK CTSS CTSV CYC1 CYP19A1 CYP2C8 CYP2C9 CYP2D6 DAPK1 DAPK3 DCK DCPS DCXR DDX39B DDX6 DHFR DHODH DLG4 DOT1L DPEP1 DPP4 DRD1 DRD2 DRD3 DRD4 DRD5 DTYMK DUSP6 DUT EEA1 EEF2 EGFR EGLN1 EIF4E ELANE EPHA2 EPHB4 EPHX2 EPX ERBB4 ERI1 ESR1 ESR2 ESRRA ESRRG F10 F11 F2 F7 FABP3 FABP4 FABP5 FABP6 FABP7 FAP FBP1 FCAR FDFT1 FDPS FECH FGF1 FGF2 FGFR1 FGFR2 FGG FHIT FKBP1A FKBP1B FKBP3 FNTA FNTB FOLH1 FXYD2 GABRA1 GABRA2 GABRA3 GABRA4 GABRA5 GABRA6 GABRB1 GABRB3 GABRD GABRE GABRG1 GABRG2 GABRG3 GABRP GABRR1 GABRR2 GABRR3 GALE GALK1 GART GATM GBA1 GC GCDH GCK GGPS1 GLO1 GLRA1 GLRA2 GLRX GLT6D1 GLTP GM2A GMPR GMPR2 GNAS GNB1 GNGT1 GNPDA1 GOT2 GP1BA GPI GRB2 GRIK2 GRIN1 GRIN2D GRIN3A GRIN3B GSK3B GSR GSS GSTA1 GSTA2 GSTA3 GSTM1 GSTM2 GSTO1 GSTP1 GSTT2B GSTZ1 GUK1 HADH HAGH HASPIN HCK HDAC1 HDAC2 HDAC3 HDAC6 HDAC8 HEXB HINT1 HK1 HMGCR HMOX1 HNF4G HNMT HPGDS HPN HPRT1 HPSE HRAS HRH1 HSD11B1 HSD17B1 HSD17B11 HSP90AA1 HSP90AB1 HSPA8 HTR1A HTR1B HTR1D HTR1F HTR2A HTR2B HTR2C HTR3A HTR4 HTR6 HTR7 ICAM2 IFNG IGF1 IGF1R IL2 IL3 IMPA1 IMPDH1 IMPDH2 INSR ISG20 ITGAL ITK ITPKA IVD JAK1 JAK2 JAK3 KAT2B KCNH2 KCNJ1 KCNJ11 KCNJ8 KCNK1 KCNMA1 KCNQ1 KDR KIF11 KIF5B KIT KMT5A KRAS KRT7 KYAT1 LCK LCN2 LDHB LGALS2 LGALS3 LGALS4 LGALS7 LGALS8 LPA LSM6 LSS LTA4H LTF LY96 LYZ MAN1B1 MAOA MAOB MAP2K1 MAPK1 MAPK10 MAPK12 MAPK14 MAPK3 MAPK8 MAPK8IP1 MAPKAPK2 MDM2 ME2 MET METAP1 METAP2 MIF MLNR MME MMP1 MMP10 MMP12 MMP13 MMP16 MMP2 MMP3 MMP7 MMP8 MMP9 MPO MT-CYB MTAP MTHFD1 MTNR1A MTNR1B MYL12A MYL6B NCAN NCOA1 NCOA2 NCS1 NCSTN NDST1 NGF NME2 NMNAT1 NMNAT3 NNT NOS2 NOS3 NOXO1 NPR3 NQO1 NQO2 NR1H2 NR1H3 NR1H4 NR1I2 NR1I3 NR3C1 NR3C2 NT5C2 NT5M NUDT9 OAT OPRK1 OPRM1 OTC PADI4 PAH PAK5 PAK6 PAPSS1 PARP1 PCBD1 PCK1 PCMT1 PCTP PDC PDE3B PDE4A PDE4B PDE4C PDE4D PDE5A PDE7A PDHB PDK2 PDPK1 PGF PGR PIK3CG PIK3R1 PIM1 PITPNA PKIA PKLR PLA2G10 PLA2G1B PLA2G2A PLA2G2E PLAT PLAU PLEKHA4 PLG PLK1 PMS2 PNMT PNP PNPO POLA1 POLE POLE2 POLE3 POLK PPARA PPARD PPARG PPCDC PPIA PPM1A PPP1CC PPP2CA PPP2R5C PPP5C PRDX5 PREP PRKAA1 PRKAB1 PRKAB2 PRKACA PRKCQ PRSS1 PSAP PSEN1 PSEN2 PSENEN PSPH PTAFR PTGS1 PTGS2 PTK2 PTK2B PTPN1 PTPN11 PYGL PYGM QPCT RAB11A RAB5A RAB9A RABGGTA RABGGTB RAC1 RAC2 RAF1 RAN RAP2A RARA RARB RARG RBP4 REG1A REN RFK RHEB RHO RHOA RIDA RNASE2 RNASE3 RNASE4 RND3 ROCK1 RORA RORB RORC RRM1 RRM2 RRM2B RTN4R RXRA RXRB S100A12 S100A13 S100A9 SCN10A SCN11A SCN5A SCN9A SDHA SDHB SDHC SDHD SDS SEC14L2 SELE SELP SERPINA1 SETD7 SHBG SHMT1 SI SIRT5 SLC12A1 SLC12A2 SLC12A3 SLC12A4 SLC12A5 SLC18A2 SLC6A2 SLC6A3 SLC6A4 SMOX SMS SNRPA SOAT1 SOAT2 SOD2 SORD SPARC SPR SRC SRM ST14 STAT1 STAT3 STS SULT1A1 SULT1E1 SULT2A1 SULT2B1 SYK TAP1 TBXA2R TEK TGFB2 TGFBR1 TGFBR2 TGM2 TGM3 TH THRA THRB TK1 TMIGD3 TNF TNFSF11 TNK2 TNNC1 TOP2A TPH1 TPI1 TPK1 TPSB2 TRAPPC3 TRDMT1 TREM1 TRPV1 TRPV4 TTPA TTR TUBA1A TUBB4B TYMP TYMS UAP1 UCK2 UCKL1 UMPS UQCR10 UQCR11 UQCRB UQCRC1 UQCRC2 UQCRFS1 UQCRH UQCRQ VDR VEGFA VKORC1 WARS1 WAS XIAP YARS1 ZAP70
